Paper: PMC7557023
Source: Rummagene, which extracts columns of genes from supplementary tables. Genes are given as human symbols even where the study used another organism, and not in the table's order.

Column: 12711_2020_581_MOESM10_ESM.xlsx-Table_S6-Unnamed_8
Caption: nonsense variant (Table 1) and (see Additional file 9: Table S5 and Additional file **10**)  Additional file 10: Table S6. List of the potentially pathogenic variants for neurological disorders detected in 39 Leonberger dogs including the predictions of the effect of the variants on the proteins. The table includes detailed description and predictions of the biological consequences of the discovered variants on the corresponding proteins using different in silico prediction tools: PROVEAN [43], the MutPred suite (includes MutPred2 [44], MutPred-Indel [45], MutPred-LOF [46]), and PredictSNP [47]
Genes (25): ATXN7 CEP55 CNTF CNTNAP1 DHTKD1 DIAPH3 DST DYNC1H1 ELOVL4 FDX2 GJA9 JPH1 MCM3AP MME NAPEPLD NEFH OTOF PDXK PLEKHG5 PRX SBF2 SLC12A6 SPTBN4 SYNE1 WNK1

Column: 12711_2020_581_MOESM11_ESM.xlsx-Table_S7-Unnamed_670
Caption: Additional file 11: Table S7. List of whole-genome sequence variants present in at least one Leonberger dog in the 113 selected genes showing genotypes of all 653 available genomes. SNVs present in polyneuropathy- and Charcot-Marie-Tooth disease-associated candidate genes (listed in Additional file 2: Table S2) and their alternative allele frequency in the Leonberger dogs and 128 other dog breeds and wolves
Genes (95): AARS1 ARHGEF10 ATL1 ATL3 ATP1A1 BSCL2 CCT5 CD59 CNTN5 CNTNAP1 COA7 CTDP1 DCAF8 DCTN1 DHH DHTKD1 DIAPH3 DMXL2 DNM2 DNMT1 DST DYNC1H1 EGR2 FBLN5 FBXO38 FDXR FGD4 GAN GDAP1 GJA9 GJB3 GNB4 GP1BA HINT1 HK1 HOXD10 HSPB1 HSPB3 HSPB8 IARS2 IGHMBP2 JPH1 KARS1 KIF1A KIF1B KLC2 LITAF LMNA LRSAM1 MCM3AP MFN2 MME MORC2 MPV17 MPZ MTMR2 MYH14 NDRG1 NEFH NEFL NEFM NGF OTOF PDXK PLEKHG5 PMP22 PRDM12 PRPS1 PRX RAB3GAP1 REEP1 RETREG1 RFC1 SBF1 SBF2 SCN11A SCN9A SCP2 SETX SH3TC2 SLC12A6 SLC25A19 SLC5A7 SNAP29 SPG11 SPTBN4 SPTLC1 SPTLC2 TDP1 TFG TRIM2 TRPV4 WARS1 WNK1 YARS1
